Paper: PMC10598023
Gene lists read by software from the paper's tables and supplementary files (Rummagene). Names were converted to human gene symbols, whatever the organism studied; row order is not kept.

Column: 41598_2023_45132_MOESM3_ESM.docx-0-Gene_Name
Caption: and immune pathways. All the significant differentially methylated promoters are shown in Supplementary Table **S1**  Supplementary Table S1
Genes (156): GINM1 KRT38 EOGT PRORP MYMK TSHZ2 DOP1A SNU13 ZBTB46 GOLPH3 NFATC4 SERPINB11 TBCEL KRTAP5-9 TAS1R3 C5AR1 MACROH2A2 CCDC182 ZNF143 SYBU NMUR2 TNNI1 BTNL3 FAM3B OPLAH ECHDC3 ORAI2 CSRNP1 PRM2 PSPN RMDN2 VIPR2 AHR MPV17 CDC20B SBNO1 COL18A1 KRT77 TVP23C BCKDHA DCSTAMP SERPINA10 CARNS1 DYRK2 APBB2 NXNL2 NSUN6 CMA1 SACK1C NPC1L1 HS3ST4 TAAR6 BET1 EVA1A PROB1 RRAS2 TMTC1 CCDC83 HES2 HIBCH DLEU7 ZNF677 SPATA31E1 ATP5MGL PLA2G6 PTGS1 NT5DC4 PRUNE2 CIB2 INHA HSD17B11 ATP8B2 PPP2CB NEU4 ZNF404 DMRT2 ESPN SLC26A1 USP33 NINJ2 EDF1 NFIX SETX SLC34A3 IDH3A PRSS55 RAB3IL1 MT4 PIM1 LAMB3 NIFK IL18BP CPB2 IGL PIP DENND3 CSF3 SLC18A2 SIAH2 GPR78 CRYBA1 PSME4 IRGM PRLH GUCA1A MRGPRG CD302 RTN4R BAIAP2L1 CERCAM ULBP1 SEC31A PAM16 MLLT1 TUBGCP2 PRND TP53I13 CCRL2 SCARB1 TMEM86B MAK TMEM126A CALCOCO2 CA5A C3orf22 MOB2 HBP1 FREM1 CADM4 TUT7 ZNF783 PTER POLD2 CLDN6 INPP5K RAB5B ARL5B TAMM41 CCL24 ZNF852 MBD5 IRGC ARHGDIG SPATA3 SLA GRAMD4 ZNF732 DUSP11 BRINP1 ALDH1A3 ZNF8 TVP23C-CDRT4 KRR1 OTOG HPS6 TSACC
